Paper: PMC8830092
Gene lists read by software from the paper's tables and supplementary files (Rummagene). Names were converted to human gene symbols, whatever the organism studied; row order is not kept.

Column: 12876_2022_Article_2137.nxml--Unnamed_0
Caption: Based on the retrieval tactics and inclusion criteria, dataset GSE**1**  Eight ferroptosis-related genes analyzed in this studyACSL3ACSL4AKR1C1AKR1C2CSFADS2GSSPGD
Genes (8): ACSL3 ACSL4 AKR1C1 AKR1C2 CS FADS2 GSS PGD
